Gene lists read by software from the paper's tables and supplementary files (Rummagene). Names were converted to human gene symbols, whatever the organism studied; row order is not kept.

Genes (182): TLN1, LYAR, ABCF1, WASF1, RPL36, SNRNP200, GTPBP4, TMA16, PRPF19, RBM25, KARS1, STAU1, SPCS2, CHD4, RPL27A, FHL1, SET, SRP72, TJP1, DDX20, FAM162A, ZNF24, NACA, IPO4, BRIX1, KRT84, GLIPR2, CEBPZ, RPL4, LARS1, SHMT2, SERBP1, HGF, RPL29, RPL8, RPL27, RPS8, HNRNPH2, RAB8A, GLG1, FLNB, AP2A2, ACLY, ACTN1, AIFM1, XRCC5, ZC3H18, KRT31, AMOT, KRTAP13-2, PRPF40A, CKB, FANCB, TBL2, ADD1, GNAS, CALR, CD59, GTPBP1, GTF2I, RPS26, RBM28, SPTBN1, RPL7A, MYO6, HADHA, MTDH, BTF3, TRIP6, MRTO4, CHLSN, RRP1B, RRBP1, KTN1, LUC7L, RPL6, RPL10A, IRS4, RPL3, NAT10, RPS6, RPL14, EIF4H, PNN, EIF4G1, RPL13, NDUFS7, RPL18, SYT3, LMAN1, SFXN1, STON2, USP9X, CDK11A, RDX, RPL7, COPG1, ACAP1, RPL13A, PWP1, FTSJ3, POLDIP3, ASNS, MYADM, CPSF6, PRP4K, CFAP53, PATJ, CGN, RPL39, GNL2, COPA, PSMD3, RBM34, DHCR7, RPL30, NUSAP1, RPL15, IQGAP1, PLEC, HNRNPUL1, RAC1, PAK1IP1, PSMD11, SSB, ACTN4, MYL6B, USO1, EXOSC10, GNB2, MYO1D, NOP2, MYBBP1A, AP2M1, MCM5, RPL10, RPL34, NUCLEOLIN, MYO1B, MYO1C, RPL37A, MAGEB2, XPOT, RPL5, RPL35, NOP53, NOP58, KIF23, IREB2, ARL6IP5, RPL18A, SRSF4, LIMA1, DBN1, CKAP4, RPL32, CNBP, SNRNP70, RPS23, MYH9, RPF2, MYH10, PPP2R2A, CAND1, SPTAN1, VPS35, CDC42, RPL28, RPL26L1, UQCRC2, CDK1, RBM26, GANAB, H1-10, GNAI3, CD55, YWHAB, ARF6, ABCE1, DRG1, PRPF8, PALS1
Column: ijms-26-00398.nxml-Table_2-Gene_Symbol

Paper: PMC11720441
